Gene lists read by software from the paper's tables and supplementary files (Rummagene). Names were converted to human gene symbols, whatever the organism studied; row order is not kept.

Genes (23): ZC3H13, METTL14, YTHDF3, YTHDF1, IGF2BP3, FMR1, RBM15B, METTL16, SRSF2, RBM15, IGF2BP2, WTAP, VIRMA, ALKBH5, IGF2BP1, YTHDF2, HNRNPA2B1, ELF3, YTHDC1, HNRNPC, FTO, METTL3, YTHDC2
Column: Table_1.xlsx-m6Aexp-ID; Table_1.xlsx-uni_logistic_forest-id
Caption: data. Therefore, a total of 298 patients were finally included in our study ( **Supplementary Table S1**)  Data Source and Clinical Table  Click here for additional data file

Paper: PMC9521425
